Gene lists read by software from the paper's tables and supplementary files (Rummagene). Names were converted to human gene symbols, whatever the organism studied; row order is not kept.

Genes (134): ADGRG5, AEBP1, AKT1, AMPD1, APC, AURKA, AXIN2, B2M, BAX, BMPR1A, BUB1B, CALCR, CALR, CBL, CCL18, CCND1, CD14, CD19, CD27, CD38, CD79A, CD79B, CEACAM21, CFAP54, CIBAR2, CLDN10, COL1A1, CPNE5, CRK, CTNNB1, CXCL8, DCC, DERL3, DLC1, DPEP1, EP300, EPCAM, FCRL2, FCRL5, FCRLA, FGFR3, FLCN, FOS, GALNT12, GRB2, HLA-B, IGLL5, IKBKB, IL10, IL1B, IL1R1, IL22, IL4, IL4R, IL6, IL6R, IL6ST, IRAG2, IRF4, JCHAIN, JUN, KCNA3, KCNN3, KLHL6, LAX1, LBP, LGALS7, LILRA3, LTA, LTF, LY9, MCC, MEI1, MLH1, MLH3, MME, MMP1, MMP12, MMP2, MMP7, MMP9, MSH2, MSH6, MUTYH, MZB1, NAMPT, NFATC1, NFKB1, NRAS, NUGGC, ODC1, P2RX1, PDGFRB, PDGFRL, PIK3CA, PIK3R1, PIM2, PMS1, PMS2, PNOC, POLD1, POU2AF1, PTGS2, PTPN12, PTPRJ, RAD54B, RELA, RPS11, SAA1, SIRT2, SLAMF7, SLC17A9, SMAD4, SMAD7, SRC, SSR4, ST6GAL1, STK11, TAS1R3, TENT5C, TGFBR2, TLR1, TLR2, TLR4, TLR6, TLR9, TMEM156, TNFRSF17, TNFRSF1A, TNFSF11, TP53, TRAF2, XBP1, ZBP1
Column: life-10-00211.nxml--Gene_Acronym
Caption: genes in the genetic linkage between periodontitis and human colorectal cancer is reported in **Table 2**  Description of the leader genes identified in the genetic linkage between periodontitis and human colorectal cancer: leader genes product(s) main function’, as per the free online software STRING (version 11.0) [22]; role in CRC development and progression; role in periodontitis onset and progression; putative pathogenic mechanisms related to the effects of the products of leader genesCTNNB1FOSJUNGRB2PIK3CAPIK3R1IL6IL1BIL4IL10RELACBL

Genes (12): CBL, CTNNB1, FOS, GRB2, IL10, IL1B, IL4, IL6, JUN, PIK3CA, PIK3R1, RELA
Column: life-10-00211.nxml--Leader_Genes

Paper: PMC7555596
